Paper: PMC12361037
Gene lists read by software from the paper's tables and supplementary files (Rummagene). Names were converted to human gene symbols, whatever the organism studied; row order is not kept.

Column: 11671_2025_Article_4303.nxml-Table_1-Target
Genes (6): CD22, CD19, ERBB2, TNFRSF8, TNFRSF17, CD33
